Paper: PMC4857218
Gene lists read by software from the paper's tables and supplementary files (Rummagene). Names were converted to human gene symbols, whatever the organism studied; row order is not kept.

Column: mmc1.xlsx-Sheet0-Uniprot_Gene_Name
Caption: Supplementary material
Genes (161): A1BG, A2M, ACTB, ADAMTS13, ADIPOQ, AFM, AGT, AHSG, ALB, ALDOB, AMBP, AMY2B, APMAP, APOA1, APOA2, APOA4, APOC2, APOC3, APOC4, APOD, APOE, APOF, APOH, APOM, AZGP1, B2M, BHMT, C1R, C2, C3, C4A, C4BPA, C5, C6, C7, C8A, C8B, C8G, C9, CD14, CD59, CD5L, CFB, CFD, CFH, CFI, CFP, CHIA, CLEC3B, CLU, COL1A2, COL6A1, COL6A3, CP, CPB2, CPN1, CPN2, CRP, CSN1S1, CTSC, CTSS, ECM1, EFEMP1, EMID1, F10, F11, F12, F13A1, F13B, F2, F5, F9, FBLN1, FETUB, FGA, FGB, FGG, FGL1, FN1, FST, GC, GPLD1, GPX3, GSN, GSTA1, H2AC20, HABP2, HBB, HGFAC, HP, HPX, HRG, HSPG2, HTRA1, IDH1, IGFALS, IGLL1, IL1RAP, INHA, INHBA, ITIH1, ITIH2, ITIH3, ITIH4, KLKB1, KNG1, KRT14, KRT75, KRTDAP, LBP, LCP1, LDHB, LRG1, LUM, MASP2, MBL2, MFGE8, MMP2, MST1, OGN, ORM1, OSMR, PCYOX1, PGLYRP2, PLG, PLOD1, PON1, POSTN, PROC, PROS1, PTX3, QSOX1, RARRES2, RBP4, RNASE4, SAA4, SCN2A, SELENOP, SERPINA1, SERPINA10, SERPINA3, SERPINA5, SERPINA6, SERPINA7, SERPINC1, SERPIND1, SERPINE2, SERPINF1, SERPINF2, SERPING1, SERPINH1, SHBG, SPARC, SRGN, TF, TGFBI, TIMP2, TLL2, TTR, VCAN, VTN
